Paper: PMC8314867
Source: Rummagene, which extracts columns of genes from supplementary tables. Genes are given as human symbols even where the study used another organism, and not in the table's order.

Column: NIHMS1686471-supplement-Supplementary_Data.xlsx-Supplementary_Fig_2d-SubClass
Genes (46): PDGFRB ERN1 PDE10A SORT1 TEK SLC6A4 CDC7 EDNRA GSK3B CDK1 GPR55 GABRA1 FLT3 CHEK2 AKT1 JAK1 MTOR JAK2 JAK3 CASP3 LIMK1 PRKCA PARP1 BRAF ROCK1 ALK ACTB RGS4 ROCK2 MAPK11 TYK2 BRD4 MAPK14 CHEK1 GRM5 HSPA2 SRC ERBB2 PLA2G2E ACTR2 MYH2 IKBKE MAOA ABL1 LRRK2 CNR1
